Paper: PMC6467893 (part 4 of 9)
Gene lists read by software from the paper's tables and supplementary files (Rummagene). Names were converted to human gene symbols, whatever the organism studied; row order is not kept.

Column: 41467_2019_9762_MOESM15_ESM.xlsx-Fig1b-Unnamed_141
Caption: Patient clinical data (deidentified) were provided in the Supplementary Data **1**  Source Data
Genes (14): ANKRA2, BANK1, COL23A1, CXXC5, GYPB, KRTAP5-6, PALMD, PASK, REPIN1, RNF31, SDC3, SLC35A5, SLK, TTC36

Column: 41467_2019_9762_MOESM15_ESM.xlsx-Fig1b-Unnamed_142
Caption: Patient clinical data (deidentified) were provided in the Supplementary Data **1**  Source Data
Genes (14): ATG4B, CROCC, GYPE, HILPDA, LARP1B, MCCC2, PATE1, RAPGEF6, RBM23, SLC6A17, ST7L, TIMD4, TMEM45A, ZNF518A

Column: 41467_2019_9762_MOESM15_ESM.xlsx-Fig1b-Unnamed_143
Caption: Patient clinical data (deidentified) were provided in the Supplementary Data **1**  Source Data
Genes (13): ADAMTS15, BBS7, CENPK, DCLRE1A, DNAAF2, H2AZ1, IFT57, KDM3B, MDFIC, OBSL1, PRPF38B, PUM1, UBTD2

Column: 41467_2019_9762_MOESM15_ESM.xlsx-Fig1b-Unnamed_144
Caption: Patient clinical data (deidentified) were provided in the Supplementary Data **1**  Source Data
Genes (14): CEP104, DNPEP, ERAP2, FBXW7, FMN1, FRAT1, FSCN3, HADH, MIS18BP1, MPZL3, MSL2, PHAX, PRMT6, SCGB3A1

Column: 41467_2019_9762_MOESM15_ESM.xlsx-Fig1b-Unnamed_145
Caption: Patient clinical data (deidentified) were provided in the Supplementary Data **1**  Source Data
Genes (13): ACTR1A, ARHGEF28, ATP6V0A4, BCL2L15, DPPA4, HTT, INS-IGF2, KLHL21, RBM27, SFXN1, SH3BP4, SLC22A15, TMEM144

Column: 41467_2019_9762_MOESM15_ESM.xlsx-Fig1b-Unnamed_146
Caption: Patient clinical data (deidentified) were provided in the Supplementary Data **1**  Source Data
Genes (12): FBXL17, G2E3, GPRIN1, HGFAC, HYLS1, KCNE4, MUC5B, RNPC3, SMNDC1, TAS2R3, TMEM39A, ZGRF1

Column: 41467_2019_9762_MOESM15_ESM.xlsx-Fig1b-Unnamed_147
Caption: Patient clinical data (deidentified) were provided in the Supplementary Data **1**  Source Data
Genes (12): AP1AR, LRIF1, NGEF, NPM3, OSGEP, PWWP2A, SLC30A5, TAS2R4, TMEM218, UBE2K, ZBTB40, ZNF654

Column: 41467_2019_9762_MOESM15_ESM.xlsx-Fig1b-Unnamed_148
Caption: Patient clinical data (deidentified) were provided in the Supplementary Data **1**  Source Data
Genes (12): ABHD10, C1QTNF2, CCDC9B, CENPH, CTTNBP2NL, GLRX3, HMGB2, MAML3, MFN2, SLC37A2, TAS2R16, ZCCHC10

Column: 41467_2019_9762_MOESM15_ESM.xlsx-Fig1b-Unnamed_149
Caption: Patient clinical data (deidentified) were provided in the Supplementary Data **1**  Source Data
Genes (13): CDV3, CPA4, EAPP, GPBP1, HMX1, INKA2, OR8B12, PNKD, PTPRU, RPP30, TMEM184C, WDR55, ZNF354B

Column: 41467_2019_9762_MOESM15_ESM.xlsx-Fig1b-Unnamed_150
Caption: Patient clinical data (deidentified) were provided in the Supplementary Data **1**  Source Data
Genes (14): ANKHD1, C5orf47, CELA3A, DPYSL4, HNRNPD, IFT122, METTL3, OR4M2, OR8G5, PARP8, PDGFC, SNED1, TMEM167B, WNT16

Column: 41467_2019_9762_MOESM15_ESM.xlsx-Fig1b-Unnamed_151
Caption: Patient clinical data (deidentified) were provided in the Supplementary Data **1**  Source Data
Genes (14): ANKRD55, C5orf58, FSTL5, GIGYF2, HPGD, LTB4R2, NBPF6, OLFML3, OR10G8, PRKAG2, TACC2, TBC1D23, TMCO6, WASF2

Column: 41467_2019_9762_MOESM15_ESM.xlsx-Fig1b-Unnamed_152
Caption: Patient clinical data (deidentified) were provided in the Supplementary Data **1**  Source Data
Genes (13): AMIGO1, ANGPTL7, BDH2, CFAP44, HTN1, IFT54, MCTP1, OR10G9, OR2Y1, SDR39U1, SORBS1, TRIM36, ZC3HC1

Column: 41467_2019_9762_MOESM15_ESM.xlsx-Fig1b-Unnamed_153
Caption: Patient clinical data (deidentified) were provided in the Supplementary Data **1**  Source Data
Genes (13): ABCA12, EAF2, ELAPOR1, ERLIN1, HNRNPR, HTN3, INTS12, LSM11, LUC7L2, OR10S1, PCDHGC5, PTCD2, RPGRIP1

Column: 41467_2019_9762_MOESM15_ESM.xlsx-Fig1b-Unnamed_154
Caption: Patient clinical data (deidentified) were provided in the Supplementary Data **1**  Source Data
Genes (12): ANKRD50, CLDND1, ELOVL7, IBSP, LBX1, MRPS33, NDRG2, NUDCD2, OR6T1, PCDHGC4, SLC71A1, SRRM1

Column: 41467_2019_9762_MOESM15_ESM.xlsx-Fig1b-Unnamed_155
Caption: Patient clinical data (deidentified) were provided in the Supplementary Data **1**  Source Data
Genes (13): CNKSR1, CNPPD1, IDUA, MUC13, NUB1, NYNRIN, OGA, OR4D5, PCDHGB7, RBM15, RNF150, TRAPPC13, UBLCP1

Column: 41467_2019_9762_MOESM15_ESM.xlsx-Fig1b-Unnamed_156
Caption: Patient clinical data (deidentified) were provided in the Supplementary Data **1**  Source Data
Genes (13): CFI, CREBRF, DCLRE1B, HMCES, NAA38, NUDT12, PCDH10, PCDHGB6, STK36, TBCEL, TUBGCP2, TXNDC16, UBE4B

Column: 41467_2019_9762_MOESM15_ESM.xlsx-Fig1b-Unnamed_157
Caption: Patient clinical data (deidentified) were provided in the Supplementary Data **1**  Source Data
Genes (13): ATG10, BTNL9, FNIP2, GOLGA8B, GPR85, HOMEZ, IGFBP7, MAD2L2, NIT2, PCDHGB5, PRDX3, TLCD5, WDR77

Column: 41467_2019_9762_MOESM15_ESM.xlsx-Fig1b-Unnamed_158
Caption: Patient clinical data (deidentified) were provided in the Supplementary Data **1**  Source Data
Genes (14): ADIRF, CHD8, EIF2AK4, EPS8L3, GMPPA, JCHAIN, METTL14, PCDHGB3, PDPN, POGLUT1, PPP1R2B, SPATA19, SPATA9, TAS2R5

Column: 41467_2019_9762_MOESM15_ESM.xlsx-Fig1b-Unnamed_159
Caption: Patient clinical data (deidentified) were provided in the Supplementary Data **1**  Source Data
Genes (14): ARB2A, BBX, C15orf62, CHPF2, FANCM, GARIN3, GMEB1, HEPACAM, OSTC, PCDHGB2, RBPJ, SMARCAL1, VAX1, VTCN1

Column: 41467_2019_9762_MOESM15_ESM.xlsx-Fig1b-Unnamed_160
Caption: Patient clinical data (deidentified) were provided in the Supplementary Data **1**  Source Data
Genes (13): ADGRV1, ANO7, ATE1, CCNB1IP1, DENND2D, IL2, IL21, ING3, NUDC, OAF, PCDHGB1, PCNP, RNF145

Column: 41467_2019_9762_MOESM15_ESM.xlsx-Fig1b-Unnamed_161
Caption: Patient clinical data (deidentified) were provided in the Supplementary Data **1**  Source Data
Genes (14): CXCL8, HIGD2A, LDB3, LRRN3, MASP2, PCDHGA11, PHGR1, PRLH, RNF214, RXFP1, SENP7, SIKE1, SNX6, UTP15

Column: 41467_2019_9762_MOESM15_ESM.xlsx-Fig1b-Unnamed_162
Caption: Patient clinical data (deidentified) were provided in the Supplementary Data **1**  Source Data
Genes (11): IL15, ISY1, NCAPG2, PCDHGA10, SAV1, SCOC, SEC23IP, SRSF10, THAP4, TRIM45, ZCCHC9

Column: 41467_2019_9762_MOESM15_ESM.xlsx-Fig1b-Unnamed_163
Caption: Patient clinical data (deidentified) were provided in the Supplementary Data **1**  Source Data
Genes (12): ANKMY1, BCL9L, C14orf93, CHCHD3, HEG1, ING2, NEUROG2, PCDHGA9, RAB11FIP2, SLF1, UTS2, VANGL1

Column: 41467_2019_9762_MOESM15_ESM.xlsx-Fig1b-Unnamed_164
Caption: Patient clinical data (deidentified) were provided in the Supplementary Data **1**  Source Data
Genes (13): ABHD4, CFAP92, CPEB3, CXCL10, DYNC2I1, EIF4E1B, FOXR1, GPR61, PCDHGA7, RER1, SCLY, SLC39A8, ZBED3

Column: 41467_2019_9762_MOESM15_ESM.xlsx-Fig1b-Unnamed_165
Caption: Patient clinical data (deidentified) were provided in the Supplementary Data **1**  Source Data
Genes (13): ARHGAP31, ASB1, DRC12, GFM2, HHIP, INPP5F, IRF2, NPAS3, PCDHGA6, RASGEF1C, RBM28, RCAN3, REG4

Column: 41467_2019_9762_MOESM15_ESM.xlsx-Fig1b-Unnamed_166
Caption: Patient clinical data (deidentified) were provided in the Supplementary Data **1**  Source Data
Genes (11): CAB39, CCDC191, EDDM3B, GOLGA6L6, KDR, NDST4, OR8D1, PCDHGA5, POLR3GL, SPZ1, TMEM140

Column: 41467_2019_9762_MOESM15_ESM.xlsx-Fig1b-Unnamed_167
Caption: Patient clinical data (deidentified) were provided in the Supplementary Data **1**  Source Data
Genes (12): CDH24, CIP2A, ETNPPL, GIMAP4, KIT, MACIR, NT5C2, OR8D2, PCDHGA4, PRKAG3, PROK1, SH3PXD2B

Column: 41467_2019_9762_MOESM15_ESM.xlsx-Fig1b-Unnamed_168
Caption: Patient clinical data (deidentified) were provided in the Supplementary Data **1**  Source Data
Genes (12): ELOVL6, GIMAP5, KLKB1, METTL17, OR8B4, PADI2, PCDHGA3, PDCD11, PSRC1, SLC25A46, SRPRB, UGT1A10

Column: 41467_2019_9762_MOESM15_ESM.xlsx-Fig1b-Unnamed_169
Caption: Patient clinical data (deidentified) were provided in the Supplementary Data **1**  Source Data
Genes (11): EEFSEC, FAM153A, IL25, LETM1, LYPLA2, NDNF, NDUFAF2, PCDHGA2, SORCS3, TMEM176A, UGT1A8

Column: 41467_2019_9762_MOESM15_ESM.xlsx-Fig1b-Unnamed_170
Caption: Patient clinical data (deidentified) were provided in the Supplementary Data **1**  Source Data
Genes (12): ARL10, FAT4, GNPNAT1, KGD4, LRPAP1, NSUN3, PARK7, PCDHGA1, STRIP1, TRPV6, UGT1A7, WAPL

Column: 41467_2019_9762_MOESM15_ESM.xlsx-Fig1b-Unnamed_171
Caption: Patient clinical data (deidentified) were provided in the Supplementary Data **1**  Source Data
Genes (9): AGK, ARSJ, CTRC, MAD2L1, POPDC2, PPRC1, THTPA, UGT1A6, ZNF697

Column: 41467_2019_9762_MOESM15_ESM.xlsx-Fig1b-Unnamed_172
Caption: Patient clinical data (deidentified) were provided in the Supplementary Data **1**  Source Data
Genes (12): ABRAXAS2, ACOT7, ARHGAP10, CENATAC, HENMT1, METTL2B, NFKBIZ, OR4K5, PCDHB15, SMAD1, SNX18, UGT1A5

Column: 41467_2019_9762_MOESM15_ESM.xlsx-Fig1b-Unnamed_173
Caption: Patient clinical data (deidentified) were provided in the Supplementary Data **1**  Source Data
Genes (12): ATG3, DNAJC8, FCHO2, GSTCD, KIF4B, MANBA, OR4K1, PCDHB14, RRP12, TMEM225, TRPV5, UGT1A9

Column: 41467_2019_9762_MOESM15_ESM.xlsx-Fig1b-Unnamed_174
Caption: Patient clinical data (deidentified) were provided in the Supplementary Data **1**  Source Data
Genes (13): ANKRD7, CCDC14, CLSTN1, MAP9, MGST2, OLFM3, OR2V2, OR8D4, PCDHB13, RAB3C, TBC1D12, UGT1A4, VCPKMT

Column: 41467_2019_9762_MOESM15_ESM.xlsx-Fig1b-Unnamed_175
Caption: Patient clinical data (deidentified) were provided in the Supplementary Data **1**  Source Data
Genes (12): AKR7A3, CXCL9, DNMBP, IPO4, LYSMD3, MAB21L3, PCDHB12, TMEM108, TNIP3, UGT1A1, ZC3HAV1, ZNF454

Column: 41467_2019_9762_MOESM15_ESM.xlsx-Fig1b-Unnamed_176
Caption: Patient clinical data (deidentified) were provided in the Supplementary Data **1**  Source Data
Genes (11): AFF1, AKR1B10, BSX, FRAT2, JADE1, L2HGDH, OR5H6, PCDHB11, SETD9, SPEN, UGT1A3

Column: 41467_2019_9762_MOESM15_ESM.xlsx-Fig1b-Unnamed_177
Caption: Patient clinical data (deidentified) were provided in the Supplementary Data **1**  Source Data
Genes (13): ACTR3B, ATXN7L2, DNAJB14, FEV, IFIT5, IL31RA, KDM1A, NR3C2, NUBPL, OR5H2, OR6X1, PCDHB10, PFN3

Column: 41467_2019_9762_MOESM15_ESM.xlsx-Fig1b-Unnamed_178
Caption: Patient clinical data (deidentified) were provided in the Supplementary Data **1**  Source Data
Genes (13): CFAP276, DCAF11, DENND11, DPCD, EMB, INO80D, MSX1, NAA15, OR6M1, PCDHB9, WDTC1, ZNF879, ZXDC

Column: 41467_2019_9762_MOESM15_ESM.xlsx-Fig1b-Unnamed_179
Caption: Patient clinical data (deidentified) were provided in the Supplementary Data **1**  Source Data
Genes (13): ABHD18, DDHD1, EMC1, FBLL1, LRRC39, MTNR1A, OR10G4, PCDHB8, PID1, SEC31B, SLCO6A1, STRIP2, ZBED2

Column: 41467_2019_9762_MOESM15_ESM.xlsx-Fig1b-Unnamed_180
Caption: Patient clinical data (deidentified) were provided in the Supplementary Data **1**  Source Data
Genes (13): ALPK1, ATG16L1, ATRNL1, CEP97, ESYT2, JMY, KIF1B, LIX1L, MTTP, NIPAL4, OR10G7, OR4K15, PCDHB7

Column: 41467_2019_9762_MOESM15_ESM.xlsx-Fig1b-Unnamed_181
Caption: Patient clinical data (deidentified) were provided in the Supplementary Data **1**  Source Data
Genes (13): ANKZF1, CXXC4, DRAM2, EDRF1, HSPBAP1, MUC7, OR8B3, PCDHB6, PLEKHM2, POU5F2, SIMC1, TMX1, ZNF398

Column: 41467_2019_9762_MOESM15_ESM.xlsx-Fig1b-Unnamed_182
Caption: Patient clinical data (deidentified) were provided in the Supplementary Data **1**  Source Data
Genes (13): C3orf52, CIMAP3, FNDC9, FSCB, KIAA1549, MYL5, OR8A1, OTUD3, PCDHB4, SETD7, TCTN3, TMEM171, USP40

Column: 41467_2019_9762_MOESM15_ESM.xlsx-Fig1b-Unnamed_183
Caption: Patient clinical data (deidentified) were provided in the Supplementary Data **1**  Source Data
Genes (11): BRMS1L, C1orf162, HJURP, KAZN, KMT2C, LCOR, NDUFC1, PCDHB3, PLA2G12A, QTRT2, TMEM174

Column: 41467_2019_9762_MOESM15_ESM.xlsx-Fig1b-Unnamed_184
Caption: Patient clinical data (deidentified) were provided in the Supplementary Data **1**  Source Data
Genes (12): ANKRD2, CAMTA1, EFCC1, EXOC4, HES6, JPH4, NEK1, PATE2, PCDHB2, POC5, SLC25A31, SYT6

Column: 41467_2019_9762_MOESM15_ESM.xlsx-Fig1b-Unnamed_185
Caption: Patient clinical data (deidentified) were provided in the Supplementary Data **1**  Source Data
Genes (13): ACOT12, ASIC4, CNNM1, DNAJC16, GALNT11, NBPF4, NEK11, NFKB1, PATE4, PCDHAC2, RAB33B, RNASE7, ZFP62

Column: 41467_2019_9762_MOESM15_ESM.xlsx-Fig1b-Unnamed_186
Caption: Patient clinical data (deidentified) were provided in the Supplementary Data **1**  Source Data
Genes (11): DOCK10, HJV, INSM2, LRRC4, MYOF, NKX6-1, PCDHAC1, SREK1, TTC29, UBA5, UBR4

Column: 41467_2019_9762_MOESM15_ESM.xlsx-Fig1b-Unnamed_187
Caption: Patient clinical data (deidentified) were provided in the Supplementary Data **1**  Source Data
Genes (10): ANKRD1, ANKRD35, ATP13A2, LMBR1, MND1, MREG, NPY1R, PCDHA13, SLC38A9, SNX19

Column: 41467_2019_9762_MOESM15_ESM.xlsx-Fig1b-Unnamed_188
Caption: Patient clinical data (deidentified) were provided in the Supplementary Data **1**  Source Data
Genes (11): NAA50, NPY2R, PCDHA12, PDCD4, PECR, RAB2B, SLC10A7, SLC30A7, TARDBP, TMEM167A, TMEM168

Column: 41467_2019_9762_MOESM15_ESM.xlsx-Fig1b-Unnamed_189
Caption: Patient clinical data (deidentified) were provided in the Supplementary Data **1**  Source Data
Genes (8): AJUBA, C4orf17, CELA3B, CEP63, MBLAC2, NPY5R, PCDHA11, VENTX

Column: 41467_2019_9762_MOESM15_ESM.xlsx-Fig1b-Unnamed_190
Caption: Patient clinical data (deidentified) were provided in the Supplementary Data **1**  Source Data
Genes (10): ABTB1, DENND2C, ICMT, MFF, NOM1, PCDH7, PCDHA10, QRFPR, R3HCC1L, TMEM161B

Column: 41467_2019_9762_MOESM15_ESM.xlsx-Fig1b-Unnamed_191
Caption: Patient clinical data (deidentified) were provided in the Supplementary Data **1**  Source Data
Genes (12): ACKR3, BLID, BLTP1, CCDC136, MARVELD2, PADI4, PCDHA8, PDGFRA, PLPPR5, POLL, SLC25A21, SLC35G2

Column: 41467_2019_9762_MOESM15_ESM.xlsx-Fig1b-Unnamed_192
Caption: Patient clinical data (deidentified) were provided in the Supplementary Data **1**  Source Data
Genes (12): ARSK, BLNK, CARMIL3, COL25A1, FNDC7, INSYN2B, OR5AC2, PARP12, PCDHA7, PDE6B, RNPEPL1, TMEM50A

Column: 41467_2019_9762_MOESM15_ESM.xlsx-Fig1b-Unnamed_193
Caption: Patient clinical data (deidentified) were provided in the Supplementary Data **1**  Source Data
Genes (11): CREB3L2, FAM81B, HEPN1, KCNIP2, PARP9, PCDHA6, PDHA2, PPP1R3E, SASS6, STX12, USP38

Column: 41467_2019_9762_MOESM15_ESM.xlsx-Fig1b-Unnamed_194
Caption: Patient clinical data (deidentified) were provided in the Supplementary Data **1**  Source Data
Genes (12): ARL6, C5orf52, CLIC4, CUZD1, GATB, LRRC61, MGARP, MIER3, PCDHA5, PIP4P1, UBL4B, WDFY1

Column: 41467_2019_9762_MOESM15_ESM.xlsx-Fig1b-Unnamed_195
Caption: Patient clinical data (deidentified) were provided in the Supplementary Data **1**  Source Data
Genes (10): ACAD11, CALY, CDC20B, CYREN, FHDC1, NYAP2, PCDHA4, PF4, SYF2, TTC5

Column: 41467_2019_9762_MOESM15_ESM.xlsx-Fig1b-Unnamed_196
Caption: Patient clinical data (deidentified) were provided in the Supplementary Data **1**  Source Data
Genes (10): CHCHD6, CHD5, EGLN3, EXOSC1, GCC1, PCDHA3, PF4V1, PRMT9, TENT2, ZDBF2

Column: 41467_2019_9762_MOESM15_ESM.xlsx-Fig1b-Unnamed_197
Caption: Patient clinical data (deidentified) were provided in the Supplementary Data **1**  Source Data
Genes (11): CALHM2, CMSS1, DTD2, LIX1, NAF1, NUDT17, PATE3, PCDHA2, PITX2, SZRD1, USP37

Column: 41467_2019_9762_MOESM15_ESM.xlsx-Fig1b-Unnamed_198
Caption: Patient clinical data (deidentified) were provided in the Supplementary Data **1**  Source Data
Genes (11): CPED1, CTDSP1, CUTC, LDLRAP1, PCDHA1, PKD2, SLC12A8, SPAG17, TIFA, TRIM9, ZNF366

Column: 41467_2019_9762_MOESM15_ESM.xlsx-Fig1b-Unnamed_199
Caption: Patient clinical data (deidentified) were provided in the Supplementary Data **1**  Source Data
Genes (10): DHRS1, FAM151B, GAL3ST2, HIPK1, IFT56, NOC2L, PLCE1, PLRG1, RETNLB, TRMT10A

Column: 41467_2019_9762_MOESM15_ESM.xlsx-Fig1b-Unnamed_200
Caption: Patient clinical data (deidentified) were provided in the Supplementary Data **1**  Source Data
Genes (9): CCDC54, CHST15, CMTM5, EXOSC9, FBXO2, KDM7A, S100Z, TBCK, TMBIM1

Column: 41467_2019_9762_MOESM15_ESM.xlsx-Fig1b-Unnamed_201
Caption: Patient clinical data (deidentified) were provided in the Supplementary Data **1**  Source Data
Genes (10): AKNAD1, CCDC125, CYP2U1, FBXO6, MIA2, POLR2B, RAB17, RIOX2, SUFU, TMUB1

Column: 41467_2019_9762_MOESM15_ESM.xlsx-Fig1b-Unnamed_202
Caption: Patient clinical data (deidentified) were provided in the Supplementary Data **1**  Source Data
Genes (10): ACSL5, ADGRG7, DDIT4L, DORIP1, FEM1C, IMMP2L, MAGI3, PLA2G2D, POU4F2, RNF25

Column: 41467_2019_9762_MOESM15_ESM.xlsx-Fig1b-Unnamed_203
Caption: Patient clinical data (deidentified) were provided in the Supplementary Data **1**  Source Data
Genes (10): C5orf15, COPS7B, CTTNBP2, GAPT, PANK1, PPEF2, SCLT1, SLC49A4, TAFA3, TRAPPC6B

Column: 41467_2019_9762_MOESM15_ESM.xlsx-Fig1b-Unnamed_204
Caption: Patient clinical data (deidentified) were provided in the Supplementary Data **1**  Source Data
Genes (12): C4orf33, CDC42SE2, CFAP91, CMYA5, EXOC6, FXYD6-FXYD2, HSPB7, MRPL44, NBPF15, PPAT, RNASE11, SLC37A3

Column: 41467_2019_9762_MOESM15_ESM.xlsx-Fig1b-Unnamed_205
Caption: Patient clinical data (deidentified) were provided in the Supplementary Data **1**  Source Data
Genes (11): ANKRD31, ARHGEF16, EEIG2, KRABD3, PHLDB2, PPBP, SHLD2, SMIM43, TPPP2, TRPC7, TRPM8

Column: 41467_2019_9762_MOESM15_ESM.xlsx-Fig1b-Unnamed_206
Caption: Patient clinical data (deidentified) were provided in the Supplementary Data **1**  Source Data
Genes (10): AHDC1, ATG9A, CCNJ, GARIN1B, PABPC4L, PPID, RNASE8, SERINC5, SYPL2, ZNF608

Column: 41467_2019_9762_MOESM15_ESM.xlsx-Fig1b-Unnamed_207
Caption: Patient clinical data (deidentified) were provided in the Supplementary Data **1**  Source Data
Genes (9): ADAD1, CYB561D1, KCTD16, KIAA0825, MLPH, MRPL52, PPP2R2C, SLC35B4, SMPDL3B

Column: 41467_2019_9762_MOESM15_ESM.xlsx-Fig1b-Unnamed_208
Caption: Patient clinical data (deidentified) were provided in the Supplementary Data **1**  Source Data
Genes (10): ANKRD34A, BOC, FAM241A, GPR150, PPP3CA, PSMB11, RETREG2, SEMA6A, TMEM209, ZRANB1

Column: 41467_2019_9762_MOESM15_ESM.xlsx-Fig1b-Unnamed_209
Caption: Patient clinical data (deidentified) were provided in the Supplementary Data **1**  Source Data
Genes (8): GLB1L, H2AC21, NSMCE4A, NXPE3, OR4K14, PCDHB16, PRKG2, TRAM1L1

Column: 41467_2019_9762_MOESM15_ESM.xlsx-Fig1b-Unnamed_210
Caption: Patient clinical data (deidentified) were provided in the Supplementary Data **1**  Source Data
Genes (10): ADCK2, CNNM2, HMHB1, MAPK10, OR4L1, OSBPL11, PPM1J, SLC9B2, SPAG16, SSU72

Column: 41467_2019_9762_MOESM15_ESM.xlsx-Fig1b-Unnamed_211
Caption: Patient clinical data (deidentified) were provided in the Supplementary Data **1**  Source Data
Genes (10): CHPF, LRRC58, OR11H6, PLXNA4, PTPN13, RNF180, SIL1, SLC9B1, UBIAD1, WBP1L

Column: 41467_2019_9762_MOESM15_ESM.xlsx-Fig1b-Unnamed_212
Caption: Patient clinical data (deidentified) were provided in the Supplementary Data **1**  Source Data
Genes (11): ARAP3, CCDC186, CPNE4, DRC11, LRR1, MYBPHL, PADI1, QDPR, SREK1IP1, ZC3HAV1L, ZNF827

Column: 41467_2019_9762_MOESM15_ESM.xlsx-Fig1b-Unnamed_213
Caption: Patient clinical data (deidentified) were provided in the Supplementary Data **1**  Source Data
Genes (9): CRTAC1, GRAMD2B, KLHDC1, MIX23, NHEJ1, PLA2G2E, RAP1GDS1, RGMB, SH3D19

Column: 41467_2019_9762_MOESM15_ESM.xlsx-Fig1b-Unnamed_214
Caption: Patient clinical data (deidentified) were provided in the Supplementary Data **1**  Source Data
Genes (10): CEP55, FAM124B, FRMD6, REST, RFESD, SLC6A17, SPMIP2, TXNDC15, WRAP73, ZPLD1

Column: 41467_2019_9762_MOESM15_ESM.xlsx-Fig1b-Unnamed_215
Caption: Patient clinical data (deidentified) were provided in the Supplementary Data **1**  Source Data
Genes (9): AFG2A, ANKRD34B, CD200R1, CWF19L1, KLHL33, NDFIP1, RFC1, SLC45A1, TM4SF20

Column: 41467_2019_9762_MOESM15_ESM.xlsx-Fig1b-Unnamed_216
Caption: Patient clinical data (deidentified) were provided in the Supplementary Data **1**  Source Data
Genes (9): ACTBL2, BBS12, CRYBG3, FBXO38, HP1BP3, MAB21L4, RGS12, RNLS, RPL10L

Column: 41467_2019_9762_MOESM15_ESM.xlsx-Fig1b-Unnamed_217
Caption: Patient clinical data (deidentified) were provided in the Supplementary Data **1**  Source Data
Genes (10): CADPS2, CELA2B, DCBLD2, DCLK2, FAM174A, MIPOL1, PI4K2A, RNF4, TUBA4B, YIPF5

Column: 41467_2019_9762_MOESM15_ESM.xlsx-Fig1b-Unnamed_218
Caption: Patient clinical data (deidentified) were provided in the Supplementary Data **1**  Source Data
Genes (11): ABCE1, ABHD12B, ARMC9, CPA5, FRRS1, HIF1AN, MMAA, MTX3, SPRY4, TPRA1, ZNF593

Column: 41467_2019_9762_MOESM15_ESM.xlsx-Fig1b-Unnamed_219
Caption: Patient clinical data (deidentified) were provided in the Supplementary Data **1**  Source Data
Genes (11): EFHD1, FOXP2, HCN1, MDP1, MECR, NBPF9, RBM46, RPL9, SLC4A9, UROC1, WDR11

Column: 41467_2019_9762_MOESM15_ESM.xlsx-Fig1b-Unnamed_220
Caption: Patient clinical data (deidentified) were provided in the Supplementary Data **1**  Source Data
Genes (11): BCL2L15, CEP41, LRFN5, NUDT16, RPL34, SDF4, SGMS2, SLC25A2, SLCO4C1, SLF2, SPHKAP

Column: 41467_2019_9762_MOESM15_ESM.xlsx-Fig1b-Unnamed_221
Caption: Patient clinical data (deidentified) were provided in the Supplementary Data **1**  Source Data
Genes (8): CLEC14A, COL6A6, DHX32, MAST4, MRTO4, RPS3A, SYNPO2, WNT10A

Column: 41467_2019_9762_MOESM15_ESM.xlsx-Fig1b-Unnamed_222
Caption: Patient clinical data (deidentified) were provided in the Supplementary Data **1**  Source Data
Genes (8): C4orf46, FITM1, PCBD2, PPP2R2D, S100P, SLC19A3, TSGA13, YTHDF2

Column: 41467_2019_9762_MOESM15_ESM.xlsx-Fig1b-Unnamed_223
Caption: Patient clinical data (deidentified) were provided in the Supplementary Data **1**  Source Data
Genes (10): AGAP3, H1-8, ILKAP, MSMO1, PPIAL4G, PSD2, REM2, TDRD1, TIGD4, ZCCHC17

Column: 41467_2019_9762_MOESM15_ESM.xlsx-Fig1b-Unnamed_224
Caption: Patient clinical data (deidentified) were provided in the Supplementary Data **1**  Source Data
Genes (9): BCCIP, CXCL6, CYSTM1, DTX3L, ITM2C, MDGA2, PADI3, RGS7BP, TMEM154

Column: 41467_2019_9762_MOESM15_ESM.xlsx-Fig1b-Unnamed_225
Caption: Patient clinical data (deidentified) were provided in the Supplementary Data **1**  Source Data
Genes (7): CXCL11, ELMOD2, ERRFI1, MEGF10, NOP9, OR9A4, RHBDD1

Column: 41467_2019_9762_MOESM15_ESM.xlsx-Fig1b-Unnamed_226
Caption: Patient clinical data (deidentified) were provided in the Supplementary Data **1**  Source Data
Genes (9): CXCL5, DPPA2, ING5, NPNT, OR9A2, SPINK7, SPTSSA, TM9SF3, WNT4

Column: 41467_2019_9762_MOESM15_ESM.xlsx-Fig1b-Unnamed_227
Caption: Patient clinical data (deidentified) were provided in the Supplementary Data **1**  Source Data
Genes (10): ADCY4, CCDC80, ENTPD7, FBXO42, FCHSD1, GPX8, MFSD8, PLCD4, SFRP2, SOFU1

Column: 41467_2019_9762_MOESM15_ESM.xlsx-Fig1b-Unnamed_228
Caption: Patient clinical data (deidentified) were provided in the Supplementary Data **1**  Source Data
Genes (8): AS3MT, BTLA, LYRM7, NBPF6, RNF186, SGCB, TMEM139, TMEM232

Column: 41467_2019_9762_MOESM15_ESM.xlsx-Fig1b-Unnamed_229
Caption: Patient clinical data (deidentified) were provided in the Supplementary Data **1**  Source Data
Genes (10): MXRA8, NOBOX, PPIAL4A, RALGAPA1, ROPN1B, SH3BP2, SMIM15, STAMBPL1, TMEM169, XTBD1

Column: 41467_2019_9762_MOESM15_ESM.xlsx-Fig1b-Unnamed_230
Caption: Patient clinical data (deidentified) were provided in the Supplementary Data **1**  Source Data
Genes (8): C3orf22, DNER, GPAM, GPHRA, HES2, OR2A14, PRDM6, SNCA

Column: 41467_2019_9762_MOESM15_ESM.xlsx-Fig1b-Unnamed_231
Caption: Patient clinical data (deidentified) were provided in the Supplementary Data **1**  Source Data
Genes (9): B3GNT7, FBXO33, FTMT, GPN2, OR6B1, RNF175, SHTN1, SOD3, SPICE1

Column: 41467_2019_9762_MOESM15_ESM.xlsx-Fig1b-Unnamed_232
Caption: Patient clinical data (deidentified) were provided in the Supplementary Data **1**  Source Data
Genes (8): FBLIM1, FHIP2A, FNIP1, H3C13, OR2F2, SP140L, SPINK2, STPG2

Column: 41467_2019_9762_MOESM15_ESM.xlsx-Fig1b-Unnamed_233
Caption: Patient clinical data (deidentified) were provided in the Supplementary Data **1**  Source Data
Genes (7): MED18, RUMY2, SEMA4G, SLC35A4, SPP1, STK11IP, ZNF786

Column: 41467_2019_9762_MOESM15_ESM.xlsx-Fig1b-Unnamed_234
Caption: Patient clinical data (deidentified) were provided in the Supplementary Data **1**  Source Data
Genes (8): GPR137C, IGSF11, MOGAT1, PLEKHA1, PRSS37, PRSS48, SLC66A1, SRP72

Column: 41467_2019_9762_MOESM15_ESM.xlsx-Fig1b-Unnamed_235
Caption: Patient clinical data (deidentified) were provided in the Supplementary Data **1**  Source Data
Genes (10): AGAP1, AVPI1, CASZ1, KLF14, LEAP2, LRIT3, RUMY4, STATH, TEX55, TSSK4

Column: 41467_2019_9762_MOESM15_ESM.xlsx-Fig1b-Unnamed_236
Caption: Patient clinical data (deidentified) were provided in the Supplementary Data **1**  Source Data
Genes (8): FAM177A1, HPSE2, PARP15, SCGB3A2, SSMEM1, SULT1E1, TRNAU1AP, TWIST2

Column: 41467_2019_9762_MOESM15_ESM.xlsx-Fig1b-Unnamed_237
Caption: Patient clinical data (deidentified) were provided in the Supplementary Data **1**  Source Data
Genes (10): ARLN, DHRS4L2, DIS3L2, DNAJB8, FAM204A, GTF2H2C, INTS11, PRRC1, SVOPL, TACR3

Column: 41467_2019_9762_MOESM15_ESM.xlsx-Fig1b-Unnamed_238
Caption: Patient clinical data (deidentified) were provided in the Supplementary Data **1**  Source Data
Genes (7): C1orf159, GPR156, LHPP, LRGUK, NEU4, TDO2, ZNF474

Column: 41467_2019_9762_MOESM15_ESM.xlsx-Fig1b-Unnamed_239
Caption: Patient clinical data (deidentified) were provided in the Supplementary Data **1**  Source Data
Genes (9): AP1S3, ASB10, AURKAIP1, CHST13, GPR151, MMS19, NBPF15, RNASE10, TEC

Column: 41467_2019_9762_MOESM15_ESM.xlsx-Fig1b-Unnamed_240
Caption: Patient clinical data (deidentified) were provided in the Supplementary Data **1**  Source Data
Genes (10): CISD2, KBTBD12, LRRC70, MRPL20, NOC3L, OR6S1, PRSS58, SGPP2, SOWAHA, TLL1

Column: 41467_2019_9762_MOESM15_ESM.xlsx-Fig1b-Unnamed_242
Caption: Patient clinical data (deidentified) were provided in the Supplementary Data **1**  Source Data
Genes (10): ARL13B, ASZ1, C4orf51, C5orf24, OR4N2, PPIAL4E, TLR2, TMEM198, TMEM51, ZDHHC6

Column: 41467_2019_9762_MOESM15_ESM.xlsx-Fig1b-Unnamed_243
Caption: Patient clinical data (deidentified) were provided in the Supplementary Data **1**  Source Data
Genes (8): CUEDC2, DCANP1, DHFR2, OR4K2, RNF32, TLR3, XKR8, ZFAND2B

Column: 41467_2019_9762_MOESM15_ESM.xlsx-Fig1b-Unnamed_244
Caption: Patient clinical data (deidentified) were provided in the Supplementary Data **1**  Source Data
Genes (8): ARHGEF10L, ASB15, CPO, FBXL15, GABRR3, NBPF10, OR4K13, SPINK13

Column: 41467_2019_9762_MOESM15_ESM.xlsx-Fig1b-Unnamed_245
Caption: Patient clinical data (deidentified) were provided in the Supplementary Data **1**  Source Data
Genes (9): ARMH3, CEP120, FHIP1A, HACD2, MDH1B, OR4K17, SAMTOR, TRPC3, VPS13D

Column: 41467_2019_9762_MOESM15_ESM.xlsx-Fig1b-Unnamed_246
Caption: Patient clinical data (deidentified) were provided in the Supplementary Data **1**  Source Data
Genes (6): ATAD3A, FBXO36, HPS6, OR4N5, TIGIT, TXK

Column: 41467_2019_9762_MOESM15_ESM.xlsx-Fig1b-Unnamed_247
Caption: Patient clinical data (deidentified) were provided in the Supplementary Data **1**  Source Data
Genes (7): MACO1, MMRN2, MTERF4, OR11G2, SRFBP1, UBE2D3, USF3

Column: 41467_2019_9762_MOESM15_ESM.xlsx-Fig1b-Unnamed_248
Caption: Patient clinical data (deidentified) were provided in the Supplementary Data **1**  Source Data
Genes (8): CADM2, CLEC2L, OR11H4, PANK4, SLC68A1, UBE2F, UCHL1, ZMAT2

Column: 41467_2019_9762_MOESM15_ESM.xlsx-Fig1b-Unnamed_249
Caption: Patient clinical data (deidentified) were provided in the Supplementary Data **1**  Source Data
Genes (7): CAMK2N1, CCDC112, MCMBP, OTOS, RNASE9, UCP1, ZDHHC23

Column: 41467_2019_9762_MOESM15_ESM.xlsx-Fig1b-Unnamed_250
Caption: Patient clinical data (deidentified) were provided in the Supplementary Data **1**  Source Data
Genes (6): ASAP3, C10orf95, COPS9, OR5AU1, PRELID2, UGDH

Column: 41467_2019_9762_MOESM15_ESM.xlsx-Fig1b-Unnamed_251
Caption: Patient clinical data (deidentified) were provided in the Supplementary Data **1**  Source Data
Genes (8): COL6A5, IQUB, OR6B3, PLEKHS1, PNRC2, POTEG, SH3RF2, UGT2B4

Column: 41467_2019_9762_MOESM15_ESM.xlsx-Fig1b-Unnamed_252
Caption: Patient clinical data (deidentified) were provided in the Supplementary Data **1**  Source Data
Genes (6): KANSL1L, PDZD7, PIGV, PLAC8L1, PLCXD2, UGT2B7

Column: 41467_2019_9762_MOESM15_ESM.xlsx-Fig1b-Unnamed_253
Caption: Patient clinical data (deidentified) were provided in the Supplementary Data **1**  Source Data
Genes (6): ADAMTS19, GCSAM, NBPF1, OR11H12, STN1, TMEM213
